Source: Rummagene, which extracts columns of genes from supplementary tables. Genes are given as human symbols even where the study used another organism, and not in the table's order.

Genes (119): A1CF AGL AHNAK ANAPC5 ARFIP2 ARHGDIA ATP8B2 C2CD4C CCND1 CDC25B CDH1 CDH10 CDH12 CDH2 CDK1 CDK10 CDK6 CENPC CEP192 CLCN3 CLCN5 CNOT9 COL11A1 CPEB1 CTR9 DNAH17 DNAH3 DNAH7 DNAH8 DNAH9 DNAJC17 DNMT1 EIF4G3 ENDOU ERICH1 ETF1 FARP1 FARP2 FBXL4 GJC1 GTF2H4 H1-5 H2AJ H2BC13 H3C15 H4C12 HARBI1 HCK HELQ HIP1 HIRA ITM2B IVL KLHL10 KLHL5 KRTAP4-3 MME MMEL1 MSH4 MTHFD1L NCAM1 NFYC NTN1 NUAK2 NUP85 NYNRIN ODC1 OSBPL11 PCDHA8 PFKFB3 POFUT2 PRMT5 PSMD7 PSMD8 PTBP1 PTPRM RACGAP1 RAPGEF2 RBBP4 ROBO1 RPLP1 RPP38 RPS15A RPS2 SART3 SEMA4B SEMA6A SFPQ SIAH1 SIN3A SKP1 SLBP SMARCAL1 SORL1 SPCS2 SPTBN1 SRP54 STRBP TBC1D14 TMC7 TMEM70 TRPC4AP TRPM8 TRRAP TUBA1A TUBA1C TUBA3C TUBA4A TUBA4B TUBA8 TUBB TUBB2A UBTF UGGT2 WDR44 WNT7A YTHDC2 ZBED8 ZFR
Column: 41586_2024_7070_MOESM3_ESM.xlsx-Supp_Table_12_Elim-Unnamed_18

Genes (58): AGL ANAPC5 ARFIP2 ATP8B2 CDH4 CDK2 CDK6 CEP192 CLCN3 CNOT9 COL10A1 COL11A2 CPEB1 CTR9 DNAH11 DNAH3 DNAH7 DNAH9 DNAJC17 DNMT1 ECE1 FARP1 FBXL20 GTF2H4 H2BC26 HELQ ITM2B KIF13A KLHL10 KLHL5 LRP8 MMEL1 MSH2 MT-ND5 NCAM1 OBSCN ODC1 OSBPL11 PDC PFKFB2 PFKFB3 PHEX PSMD8 PSPC1 PTPRK RAPGEF2 RPP38 RPS15A SEMA6B SIAH1 SPTBN1 TBC1D12 TRPC4AP TRPM5 TRRAP TUBB3 WDR7 YTHDC2
Column: 41586_2024_7070_MOESM3_ESM.xlsx-Supp_Table_12_Elim-Unnamed_33

Paper: PMC10972751
